Paper: PMC12240986 (part 4 of 4)
Source: Rummagene, which extracts columns of genes from supplementary tables. Genes are given as human symbols even where the study used another organism, and not in the table's order.

Column: Table1.xls-Table_S2-Unnamed_211
Genes (7): ACY1 PGM2L1 TCN2 PIP4K2B CNOT6 PYCR2 CYP27B1

Column: Table1.xls-Table_S2-Unnamed_212
Genes (6): GSTA2 RPS27A MUC1 CRYL1 ACSS3 NUP155

Column: Table1.xls-Table_S2-Unnamed_213
Genes (6): UGT1A7 PPP2CA ADAMTSL5 NDST2 LIPT1 LTA4H

Column: Table1.xls-Table_S2-Unnamed_214
Genes (6): B4GALNT2 ACAD10 GADL1 CYP2R1 PPWD1 UGT1A4

Column: Table1.xls-Table_S2-Unnamed_215
Genes (6): LALBA XRN1 THBS2 RPL32 VDR ADH1C

Column: Table1.xls-Table_S2-Unnamed_216
Genes (6): CYP26C1 CYP2A6 GLYCTK RPL24 CHPT1 AMT

Column: Table1.xls-Table_S2-Unnamed_217
Genes (6): CHST14 SULT1A3 NHLRC1 NCBP2 LPCAT3 ENOPH1

Column: Table1.xls-Table_S2-Unnamed_218
Genes (6): PGM2 RPS3A B3GLCT FDX2 RRP9 SLCO1B3

Column: Table1.xls-Table_S2-Unnamed_219
Genes (6): THSD4 EIF4G1 PPARD RPL37 SDC2 UGT2A2

Column: Table1.xls-Table_S2-Unnamed_220
Genes (6): BHMT AGRN CCNC DCXR GSTT1 NUCLEOLIN

Column: Table1.xls-Table_S2-Unnamed_221
Genes (6): MED23 PSPH UGP2 PRELP SF3B6 AHRR

Column: Table1.xls-Table_S2-Unnamed_222
Genes (5): RPL10 PSMD14 ACOT13 CSGALNACT2 MAOA

Column: Table1.xls-Table_S2-Unnamed_224
Genes (5): HSD17B8 AUH ADAMTSL2 GLB1 WDR75

Column: Table1.xls-Table_S2-Unnamed_225
Genes (5): UBB CSF2RA FAM120B RPL7A SF3B1

Column: Table1.xls-Table_S2-Unnamed_226
Genes (5): GLUD1 GFPT1 B3GNT2 HMGCS1 SRSF7

Column: Table1.xls-Table_S2-Unnamed_227
Genes (5): PNO1 CYP21A2 HMGCR PFKFB3 PAOX

Column: Table1.xls-Table_S2-Unnamed_228
Genes (5): PGK2 PAPSS2 CERT1 APIP THADA

Column: Table1.xls-Table_S2-Unnamed_229
Genes (5): RPS3 ARSB RPL22 NOTCH4 HAS2

Column: Table1.xls-Table_S2-Unnamed_230
Genes (5): MUC21 SEC24A HS6ST2 FAU SRSF4

Column: Table1.xls-Table_S2-Unnamed_231
Genes (5): MUC12 EHHADH WDR77 HNMT FUT3

Column: Table1.xls-Table_S2-Unnamed_232
Genes (5): SMG7 PCCB RBKS GPC2 DLAT

Column: Table1.xls-Table_S2-Unnamed_233
Genes (5): BCAS2 HEXA GAA MAT1A BCHE

Column: Table1.xls-Table_S2-Unnamed_234
Genes (5): SRSF11 CHST11 GALT SCAP ACAD8

Column: Table1.xls-Table_S2-Unnamed_235
Genes (5): ALG3 PRPF3 QDPR PGAM1 PIKFYVE

Column: Table1.xls-Table_S2-Unnamed_236
Genes (5): EBNA1BP2 DSEL MUC5AC TDO2 POMC

Column: Table1.xls-Table_S2-Unnamed_237
Genes (5): B3GALT1 ACMSD UBA52 NSUN4 GPD2

Column: Table1.xls-Table_S2-Unnamed_239
Genes (5): FUT9 UGT1A1 PSMA8 PECR SYF2

Column: Table1.xls-Table_S2-Unnamed_240
Genes (5): RPS25 ACY1 POFUT3 AZIN1 NEU2

Column: Table1.xls-Table_S2-Unnamed_241
Genes (5): HPSE2 UGT1A4 CARNMT1 CPSF3 FHL2

Column: Table1.xls-Table_S2-Unnamed_242
Genes (5): RPL30 HPSE ALG11 PRKD3 HEATR1

Column: Table1.xls-Table_S2-Unnamed_243
Genes (5): HPD PLEKHA3 SET CSPG4 SPON1

Column: Table1.xls-Table_S2-Unnamed_244
Genes (5): FDX2 DHCR24 PSMD4 GLE1 PC

Column: Table1.xls-Table_S2-Unnamed_245
Genes (5): PSMB4 B4GAT1 FCF1 ACACA SCP2

Column: Table1.xls-Table_S2-Unnamed_246
Genes (5): ALDH4A1 MECR SLC37A4 SMNDC1 FUT1

Column: Table1.xls-Table_S3-Unnamed_1
Genes (11): AKT1 ADAR AICDA ACTB B2M BIRC2 A2M ATG12 ADCY1 ANPEP ARAF

Column: Table1.xls-Table_S3-Unnamed_2
Genes (11): ATG5 CCL25 CALR BID BIRC3 ADCY2 AIM2 BDKRB1 AKT2 ACTG1 CD14

Column: Table1.xls-Table_S3-Unnamed_3
Genes (11): BDKRB2 AZI2 ADCY3 CANX CCL27 ACTN1 CASP1 CD19 AKT3 BRAF CARD18

Column: Table1.xls-Table_S3-Unnamed_4
Genes (14): C1QA CASP8 CASP10 CD1A CCL4 BCL10 CASP3 AMPH CD4 ACTN2 ADCY4 CCL28 CARD6 BTK

Column: Table1.xls-Table_S3-Unnamed_5
Genes (15): BLNK CSF2 CCL3 CCL4L2 CARD11 ARF6 ADCY5 CCR10 CARD8 CD74 ACTN3 C1QB CD244 CD1B CASP8

Column: Table1.xls-Table_S3-Unnamed_6
Genes (15): ADCY6 ACTN4 CD1C CARD9 BTK CBL CCL5 FCER1A CHUK CD247 CD8A C1QC CCR9 CCL4 ARPC1A

Column: Table1.xls-Table_S3-Unnamed_7
Genes (15): ADCY7 CARD11 CASP1 CD48 CXCL10 C1R CD28 CHUK CCL5 CD8B ARPC1B CBLB CD1D AFDN FCER1G

Column: Table1.xls-Table_S3-Unnamed_8
Genes (15): CXCL8 C1S CD1E CD14 ADCY8 CXCL10 CIITA CASP5 ARHGAP35 CHP1 CD19 CD40 FYN CBLC ARPC2

Column: Table1.xls-Table_S3-Unnamed_9
Genes (15): CD247 ARPC3 CYLD CHP2 CD40LG CREB1 CD22 RIGI CD40 ADCY9 GAB2 ARHGAP5 C2 CD2 CASP8

Column: Table1.xls-Table_S3-Unnamed_10
Genes (14): CCL11 GRB2 CTSB CD72 CD28 CD22 BCAR1 C3 AKT1 ARPC4 CSF2 DDX3X CD80 IFNA1

Column: Table1.xls-Table_S3-Unnamed_11
Genes (14): CD3D CCL13 HRAS CD79A CTSL IFNA10 C3AR1 AKT2 CD86 FAS CD99 DDX3Y CD33 ARPC5

Column: Table1.xls-Table_S3-Unnamed_12
Genes (15): AKT3 CD34 CXCL12 IL13 CD79B CCL2 IFNA13 CTSS CD3E FASLG CDC42 RIGI CHUK ARPC5L C4A

Column: Table1.xls-Table_S3-Unnamed_13
Genes (15): DHX58 CTSK CDH5 ARRB1 CXCR4 IL3 HLA-A CD81 CD36 ASAP1 CD3G IFNA14 FCER1G C4B CCL5

Column: Table1.xls-Table_S3-Unnamed_14
Genes (15): FADD CHP1 IFNA16 FCGR3A CD4 HLA-DMA CCL7 CLDN1 CXCL10 C4BPA IL4 ASAP2 HLA-B CD37 ARRB2

Column: Table1.xls-Table_S3-Unnamed_15
Genes (15): CD40LG CD38 CHP2 IL5 HLA-C FCGR3B CXCL11 C4BPB HLA-DMB IFIH1 CCL8 ASAP3 IFNA17 BCAR1 CLDN10

Column: Table1.xls-Table_S3-Unnamed_16
Genes (14): CD3D CXCL8 FYN CDC42 IFNA1 BRAF HLA-DMA C5 CHUK CD8A HLA-DOA CLDN11 INPP5D IFNA2

Column: Table1.xls-Table_S3-Unnamed_17
Genes (15): CCL1 HLA-DOB CLDN14 C5AR1 CR2 CFL1 CD3E JMJD7-PLA2G4B IFNA10 HLA-DMB IFNA21 GRB2 CXCL9 CD8B CXCL1

Column: Table1.xls-Table_S3-Unnamed_18
Genes (15): CD3G DAPP1 GZMB CXCL2 IFNA4 HLA-DPA1 C6 CCL11 CDC42 HLA-DOA IFNA13 CFL2 KRAS FADD CLDN15

Column: Table1.xls-Table_S3-Unnamed_19
Genes (15): CDK4 CXCL8 HLA-DOB CD4 HLA-DPB1 CLDN16 LAT C7 IFNA14 CRK CCL13 HCST IFNA5 FOS FCGR2B

Column: Table1.xls-Table_S3-Unnamed_20
Genes (15): C8A ERBIN CLDN17 CD44 HLA-A LCP2 CRKL FOS IFNA16 CCL14 HLA-DQA1 CHP1 IFNA6 HLA-DPA1 IFNA1

Column: Table1.xls-Table_S3-Unnamed_21
Genes (15): CCL15 HSP90AA1 CLDN18 HLA-B IFNA17 IFNA10 LYN DNM1 HLA-DQA2 CD5 GRB2 C8B IFNA7 HLA-DPB1 CHP2

Column: Table1.xls-Table_S3-Unnamed_22
Genes (15): C8G IFNA8 CCL16 CD55 DNM1L IFNA13 CLDN19 HLA-DQB1 CHUK HLA-C IFNA2 MAP2K1 HSP90AB1 GSK3B HLA-DQA1

Column: Table1.xls-Table_S3-Unnamed_23
Genes (15): HLA-E IFNB1 CLDN2 IFNA21 CD59 IFNA14 C9 DNM2 CSF2 HLA-DRA MAP2K2 HRAS HSP90B1 HLA-DQA2 CCL17

Column: Table1.xls-Table_S3-Unnamed_24
Genes (14): CD46 CD7 DNM3 CCL18 IFITM1 CLDN20 IKBKB HLA-DRB1 CTLA4 HLA-DQB1 HLA-G IFNA16 MAP2K3 IFNA4

Column: Table1.xls-Table_S3-Unnamed_25
Genes (15): HLA-DRB3 DOCK2 IKBKG DLG1 IKBKB HLA-DRA CCL19 MAP2K4 IFNA5 IFNA17 CLDN22 CD8A IKBKE HRAS CD55

Column: Table1.xls-Table_S3-Unnamed_26
Genes (14): HLA-DRB1 IKBKG IFNA2 FCGR1A HLA-DRB4 CD59 FOS MAP2K6 CD8B IFNA6 ICAM1 IL18 CLDN23 CCL2

Column: Table1.xls-Table_S3-Unnamed_27
Genes (15): INPP5D CFB IFNA21 ICAM2 FYN CD9 IFNA7 CLDN3 IL1B HLA-DRB3 CCL20 MAP2K7 FCGR2A HLA-DRB5 IL18

Column: Table1.xls-Table_S3-Unnamed_28
Genes (15): IL6 IFNA8 IL1B MAPK1 CLDN4 FCGR2B GRAP2 HLA-DRB4 JUN ICOS IFNA1 IFNA4 CFD CR1 CCL21

Column: Table1.xls-Table_S3-Unnamed_29
Genes (15): GRB2 MAP3K7 KRAS FCGR2C CCL22 HLA-DRB5 MAPK10 IL33 IFNA5 CFH ICOSLG IFNA10 IFNB1 CR2 CLDN5

Column: Table1.xls-Table_S3-Unnamed_30
Genes (15): MAPK1 CLDN6 IFNA6 IFNE IL10 IL6 LILRB3 CCL23 IFNA13 FCGR3A CFI MAPK11 CSF1 GSK3B HLA-E

Column: Table1.xls-Table_S3-Unnamed_31
Genes (15): HLA-F IL15 IFNA7 MAPK10 GAB2 IFNA14 CCL24 MAPK12 CLDN7 IRF3 HRAS IFNK LYN CSF1R CPB2

Column: Table1.xls-Table_S3-Unnamed_32
Genes (15): GSN HLA-G IFNA8 MAPK13 MAPK11 IFNW1 MALT1 CCL25 CLDN8 ICOS IRF7 IFNA16 IL15RA CR1 CSF2

Column: Table1.xls-Table_S3-Unnamed_33
Genes (15): CR2 MAPK14 MAPK12 CSF2RA MAP2K1 IFNA17 CLDN9 MAVS HSP90AA1 CCL26 IL2 IFNG IFNAR1 IKBKB HCK

Column: Table1.xls-Table_S3-Unnamed_34
Genes (15): CSF3 CTNNA1 MAPK13 MAPK3 IFNAR2 F10 MAP2K2 HSP90AB1 IKBKE INPP5D NFKB1 IFNA2 IKBKB CCL27 IL4

Column: Table1.xls-Table_S3-Unnamed_35
Genes (14): MAPK14 IFNB1 LAT NFKBIA MAPK1 F11 IL5 IKBKG CTNNA2 CCL28 IFNA21 MAPK8 CSF3R HSPA1A

Column: Table1.xls-Table_S3-Unnamed_36
Genes (14): IL10 IL6 CCL3 DNTT IFNA4 IL12A HSPA1B MAPK3 CTNNA3 LIMK1 IKBKB MAPK9 NFKBIB F12

Column: Table1.xls-Table_S3-Unnamed_37
Genes (15): MAPK8 POLR1C CCL3L1 IFNA5 ITGA4 HSPA1L IKBKE EPO MS4A2 IL2 CTNNB1 NFAT5 IL12B F13A1 LIMK2

Column: Table1.xls-Table_S3-Unnamed_38
Genes (15): IRF3 IKBKG MAPK9 CTNND1 CCL3L3 IFNA6 EPOR POLR1D F13B HSPA2 NFATC1 NRAS LYN ITGB7 IL4

Column: Table1.xls-Table_S3-Unnamed_39
Genes (15): MAP2K1 F2 IFNA7 IL5 PDPK1 MEFV NFATC2 HSPA4 POLR3A LTBR IL12A CXCL12 CCL4 IRF7 FCER2

Column: Table1.xls-Table_S3-Unnamed_40
Genes (15): ISG15 IL12B MAPK1 FCGR1A MADCAM1 ITK HSPA5 NFATC3 NAIP IFNA8 CCL4L2 POLR3B F2R CXCR4 PIK3CA

Column: Table1.xls-Table_S3-Unnamed_41
Genes (15): PIK3CB MAP3K1 CYBA JUN POLR3C IFNAR1 CCL5 NFATC4 IL1B FLT3 MAP3K14 NFKB1 HSPA6 F3 MAPK3

Column: Table1.xls-Table_S3-Unnamed_42
Genes (15): FLT3LG F5 PIK3CD KRAS CYBB PIGR POLR3D IL6 IFNAR2 HSPA8 CCL7 MARCKS NFKB1 NFKBIA MAP3K7

Column: Table1.xls-Table_S3-Unnamed_43
Genes (15): MARCKSL1 MAPK10 PIK3CG NFKBIA CCL8 LAT POLR3F F7 ESAM IFI30 GP1BA NFKBIB IFNB1 TGFB1 IRAK1

Column: Table1.xls-Table_S3-Unnamed_44
Genes (15): EZR IFNA1 POLR3G CCR1 IFNG TNFRSF13B MYO10 PIK3R1 LCK GP1BB F8 IRAK4 NLRC4 NFKBIB MAPK11

Column: Table1.xls-Table_S3-Unnamed_45
Genes (15): GP5 POLR3GL IFNA10 F9 F11R NLRP1 NCF1 LCP2 TNFRSF13C IRF3 MAPK12 CCR10 NFKBIE IFNGR1 PIK3R2

Column: Table1.xls-Table_S3-Unnamed_46
Genes (15): IFNGR2 PAK1 MALT1 IRF5 MAPK13 FGA GNAI1 IFNA13 CCR2 NLRP3 POLR3H GP9 PIK3R3 NRAS TNFRSF17

Column: Table1.xls-Table_S3-Unnamed_47
Genes (15): IFNA14 PIK3AP1 ITGAL IRF7 MAP2K1 GNAI2 NOD1 MAPK14 PIK3R5 PIK3CA CCR3 TNFSF13 GYPA POLR3K FGB

Column: Table1.xls-Table_S3-Unnamed_48
Genes (15): GNAI3 CCR4 MAPK8 PYCARD TNFSF13B PIK3CB HLA-DRA ITGB2 FGG PIK3CA PLA2G10 JUN IFNA16 NOD2 MAP2K2

Column: Table1.xls-Table_S3-Unnamed_49
Genes (14): MAPK9 PIK3CB KIR2DL1 IFNA17 MAP2K7 ICAM1 LBP PLA2G12A PIK3CD HLA-DRB1 PSTPIP1 KLKB1 RELA CCR5

Column: Table1.xls-Table_S3-Unnamed_50
Genes (14): RIPK1 CCR6 KIR2DL2 ITGA4 PIK3CD PYCARD IFNA2 LY96 PLA2G12B KNG1 MAP3K14 PIK3CG MAVS HLA-DRB3

Column: Table1.xls-Table_S3-Unnamed_51
Genes (14): PIK3CG NFKB1 PIK3R1 PLA2G1B KIR2DL3 MAP2K1 HLA-DRB4 CCR7 MAP3K7 IFNA21 PYDC1 RIPK3 MASP1 ITGAL

Column: Table1.xls-Table_S3-Unnamed_52
Genes (14): MAP3K8 PIK3R2 PIK3R1 IFNA4 MASP2 KIR2DL4 STING1 RELA PLA2G2A NFKBIA CCR8 HLA-DRB5 MAP2K2 ITGAM

Column: Table1.xls-Table_S3-Unnamed_53
Genes (14): PLA2G2C PIK3R3 ITGB1 CCR9 RIPK2 MBL2 PIK3R2 MAP2K3 KIR2DL5A IL11 MAPK1 NFKBIB IFNA5 TBK1

Column: Table1.xls-Table_S3-Unnamed_54
Genes (14): ITGB2 MAP2K4 KIR2DS1 SUGT1 PIK3R5 CDC42 IFNA6 IL11RA PIK3R3 TREX1 PLAT NLRX1 PLA2G2D MAPK11

Column: Table1.xls-Table_S3-Unnamed_55
Genes (14): MAPK12 PLA2G2E ITK PLAU ZBP1 KIR2DS3 CHUK PIK3R5 IFNA7 PIKFYVE TAB1 MAP2K6 OTUD5 IL1A

Column: Table1.xls-Table_S3-Unnamed_56
Genes (13): MAP2K7 JAM2 KIR2DS4 PIP4K2B CRK TAB2 PLAUR MAPK13 IL1B PLA2G2F PIN1 IFNA8 PLCG2

Column: Table1.xls-Table_S3-Unnamed_57
Genes (13): RELA MAPK14 PIP5K1A MAP3K7 JAM3 PLA2G3 IL1R1 KIR2DL1 TAB3 PPP3CA CRKL PLG KIR2DS5

Column: Table1.xls-Table_S3-Unnamed_58
Genes (13): KIR3DL1 CSK MAPK3 PROC MAP3K8 TNF KIR2DL2 PLA2G4A IL1R2 PIP5K1B PPP3CB MAPK11 RIPK1

Column: Table1.xls-Table_S3-Unnamed_59
Genes (13): KIR3DL2 RNF125 PLA2G4B PPP3CC PROS1 MAPK1 IL2RA CX3CL1 PIP5K1C TNFAIP3 KIR2DL3 MAPK9 MAPK12

Column: Table1.xls-Table_S3-Unnamed_60
Genes (13): KLRC1 PPP3R1 CX3CR1 SERPINA1 SIKE1 PLA2G4E KIR2DL4 PLA2G4A MAPK13 IL3 MAPK10 TRAF6 NCK1

Column: Table1.xls-Table_S3-Unnamed_61
Genes (13): CXCL1 MAPK11 STING1 MAPK14 PLA2G4B NCK2 PLA2G5 SERPINA5 KIR2DL5A TRIP6 IL3RA KLRC2 PPP3R2

Column: Table1.xls-Table_S3-Unnamed_62
Genes (13): TANK KLRC3 PLA2G6 CXCL10 MMP2 PLA2G4D IL4 PRKCB SERPINC1 KIR2DS1 MAPK12 XIAP NFAT5

Column: Table1.xls-Table_S3-Unnamed_63
Genes (12): IL4R TBK1 KIR2DS3 NFATC1 MAPK13 SERPIND1 CXCL11 PTPN6 PLCG1 KLRD1 MMP9 PLA2G4E

Column: Table1.xls-Table_S3-Unnamed_64
Genes (12): SERPINE1 MAPK14 NFATC2 KIR2DS4 IL5 MSN KLRK1 RAC1 PLCG2 PLA2G4F CXCL12 TBKBP1

Column: Table1.xls-Table_S3-Unnamed_65
Genes (12): MYL10 KRAS IL5RA SERPINF2 RAC2 CXCL13 MAPK3 TKFC NFATC3 PRKCA KIR2DS5 PLA2G6

Column: Table1.xls-Table_S3-Unnamed_66
Genes (12): PLCG1 SERPING1 NFATC4 CXCL14 MAPK8 IL6 PRKCB LAT MYL12A RAC3 KIR3DL1 TNF

Column: Table1.xls-Table_S3-Unnamed_67
Genes (12): NFKB1 PRKCD MYL12B LCK CXCL16 KIR3DL2 RAF1 TFPI PLCG2 TRADD IL6R MAPK9

Column: Table1.xls-Table_S3-Unnamed_68
Genes (12): MYL2 CXCL2 RASGRP3 MYD88 TRAF2 PLD1 IL7 KIR3DL3 NFKBIA PRKCE THBD LCP2

Column: Table1.xls-Table_S3-Unnamed_69
Genes (12): MAP2K1 KLRC1 NFKB1 TRAF3 IL7R VWF RAC1 NFKBIB PLD2 RELA CXCL3 MYL5

Column: Table1.xls-Table_S3-Unnamed_70
Genes (11): SOS1 NFKBIE PLPP1 KLRC2 TRAF6 RAC2 MYL7 MAP2K2 CXCL5 IL9R NFKBIA

Column: Table1.xls-Table_S3-Unnamed_71
Genes (11): MYL9 NRAS CXCL6 KLRC3 MAPK1 RAC3 ITGA1 TRIM25 PIK3CA PLPP2 SOS2

Column: Table1.xls-Table_S3-Unnamed_72
Genes (10): MYL11 KLRC4 PIK3CB SYK ITGA2 PAK1 RAF1 MAPK3 CXCL8 PLPP3

Column: Table1.xls-Table_S3-Unnamed_73
Genes (10): PAK2 PRKCA KLRD1 CXCL9 NCF1 MICA VAV1 SOS1 PIK3CD ITGA2B

Column: Table1.xls-Table_S3-Unnamed_74
Genes (10): PAK3 CXCR1 NCF2 ITGA3 VAV2 LGMN MICB SOS2 PIK3CG PRKCB

Column: Table1.xls-Table_S3-Unnamed_75
Genes (10): VAV3 LTA NCR1 PRKCD NCF4 CXCR2 PAK4 SYK PIK3R1 ITGA4

Column: Table1.xls-Table_S3-Unnamed_76
Genes (9): NOX1 PIK3R2 NCR2 PAK5 PRKCE ITGA5 TNF NFYA CXCR3

Column: Table1.xls-Table_S3-Unnamed_77
Genes (9): NOX3 PAK6 CXCR4 VAV1 ITGA6 NFYB PIK3R3 PRKCG NCR3

Column: Table1.xls-Table_S3-Unnamed_78
Genes (9): ITGAM CXCR5 PDCD1 NFAT5 VAV2 NFYC PTPRC OCLN PIK3R5

Column: Table1.xls-Table_S3-Unnamed_79
Genes (8): CXCR6 RAC1 PECAM1 PDIA3 PDPK1 VAV3 ITGB3 NFATC1

Column: Table1.xls-Table_S3-Unnamed_80
Genes (7): PIK3CA NFATC2 DOCK2 RELA KIT PSME1 RAC2

Column: Table1.xls-Table_S3-Unnamed_81
Genes (7): RAF1 KITLG RIPK1 NFATC3 ELMO1 PIK3CB PSME2

Column: Table1.xls-Table_S3-Unnamed_82
Genes (7): FGR RPS6KB1 PSME3 PIK3CD SPP1 MME NFATC4

Column: Table1.xls-Table_S3-Unnamed_83
Genes (7): STAT1 PIK3CG RPS6KB2 FOXO3 MS4A1 RFX5 NRAS

Column: Table1.xls-Table_S3-Unnamed_84
Genes (7): GNAI1 PAK1 TFRC RFXANK PIK3R1 TAB1 SCIN

Column: Table1.xls-Table_S3-Unnamed_85
Genes (7): PIK3CA SPHK1 GNAI2 RFXAP PIK3R2 THPO TAB2

Column: Table1.xls-Table_S3-Unnamed_86
Genes (7): SPHK2 PIK3CB GNAI3 PIK3R3 TNF TBK1 TAP1

Column: Table1.xls-Table_S3-Unnamed_87
Genes (7): TPO TICAM1 GNB1 PIK3CD TAP2 PIK3R5 SYK

Column: Table1.xls-Table_S3-Unnamed_88
Genes (6): GNB2 TAPBP PLCG1 TICAM2 PIK3CG VASP

Column: Table1.xls-Table_S3-Unnamed_89
Genes (6): VAV1 TIRAP PPP3CA GNB3 PIK3R1 PLCG2

Column: Table1.xls-Table_S3-Unnamed_90
Genes (6): TLR1 PIK3R2 GNB4 VAV2 PRKCA PPP3CB

Column: Table1.xls-Table_S3-Unnamed_91
Genes (6): PRKCB VAV3 PPP3CC GNB5 PIK3R3 TLR2

Column: Table1.xls-Table_S3-Unnamed_92
Genes (6): TLR3 PIK3R5 PPP3R1 GNG10 PRKCG WAS

Column: Table1.xls-Table_S3-Unnamed_93
Genes (6): GNG11 PPP3R2 PLCG1 WASF1 TLR4 PTK2

Column: Table1.xls-Table_S3-Unnamed_94
Genes (6): PRKCQ WASF2 PTK2B GNG12 PLCG2 TLR5

Column: Table1.xls-Table_S3-Unnamed_95
Genes (6): PTPN6 PPP3CA GNG13 TLR6 WASF3 PTPN11

Column: Table1.xls-Table_S3-Unnamed_96
Genes (6): WASL PPP3CB PXN TLR7 GNG2 PTPRC

Column: Table1.xls-Table_S3-Unnamed_97
Genes (5): TLR8 RAC1 RAF1 GNG3 PPP3CC

Column: Table1.xls-Table_S3-Unnamed_98
Genes (5): RAC2 PPP3R1 TLR9 RASGRP1 GNG4

Column: Table1.xls-Table_S3-Unnamed_99
Genes (5): TNF RAP1A RELA GNG5 PPP3R2

Column: Table1.xls-Table_S3-Unnamed_100
Genes (5): PRF1 RHOA TOLLIP RAP1B GNG7

Column: Table1.xls-Table_S3-Unnamed_101
Genes (5): GNG8 TRAF3 SOS1 PRKCA RAPGEF3

Column: Table1.xls-Table_S3-Unnamed_102
Genes (5): PRKCB GNGT1 SOS2 RAPGEF4 TRAF6

Column: Table1.xls-Table_S4-Table_S4_Primer_sequences_of_5_ribosome_biogenesis_genes_and_GAPDH
Genes (6): RPS2 RPS14 RPS28 RPS19 RPL38 GAPDH

Column: Table1.xls-Table_S7-Table_S7_Malignant_cells_C1_Scissor_VS_Malignant_cells_C2_Scissor-_Differentially_expressed_genes
Genes (425): ATAD2 MIDN ACTG1 PSMB9 RALGAPA1 RPS10 FKBP1A RPL18A SELENOH TIMM8B AP2S1 RPL9 ATP5MC2 RPS6 ATP5MK NDUFA1 SFPQ NDUFA11 SLC38A2 TOP2A RNF19A COMMD6 COX5A ANKRD12 RNF139 ATP5PD PABPC1 JMY MICOS13 ZFP36L1 ATP5MC1 MRPL11 PPP2R5C ENO1 VAMP8 SLC20A1 LSM2 TNFAIP3 BTG1 UBL5 HSP90AB1 ASPM DDT SIK1 FOSB HSP90AA1 BBLN YTHDC1 RPS27A JOSD1 HSPA8 MRPL51 FAM133B PYCARD SLC38A1 RPL22 BRD2 PPP1R14B RPL35 APOBEC3G PDCD5 RPS27 RPL27A COX7A2 TMSB10 COA4 RPL23A PSMB8 SH3BGRL3 ANAPC11 SERF2 COX7B CHORDC1 MT1E EZR RANBP2 RPL15 ZBTB1 SMC4 CIAO2B MYL6 PSME1 EMP3 PNRC1 SEC11C RPL26 ZFAND5 EIF4A2 HINT1 SNRPD2 SMAD7 TRA2B COX4I1 SIVA1 TSLIG1 RPL14 PLAAT4 ARID4B RPL18 MT-ND3 SNRPG POLR2J EIF3K APRT PSMB6 RPL41 PARK7 RPL7A CENPF CNOT6L ETS1 TMEM160 B2M RPS15A MRPL52 RPL21 GMFG MIDEAS GLS ZFP36L2 HMGN1 LSM3 ATP5MC3 NDUFB1 TXNDC17 NDUFB2 RPS13 RPS29 RBM5 PSMB2 YME1L1 ARIH1 COX8A RPL3 HSPD1 PSMB1 RPL12 SEC61B NSD3 RER1 DNAJB6 CD3D POMP PPDPF RPL35A AURKAIP1 PIN4 RPL30 SON USP36 MT2A NR3C1 PSMD8 CCDC167 RPL39 KRT10 RPL10A ATP5ME RPL36AL TALDO1 NDUFA12 ATP5MJ KIF23 RPL6 RPL36 CFL1 KIF11 TXN ALDOA MRPL57 PCM1 HSPH1 NHP2 TRAPPC1 RPLP2 PRDM1 RPS18 RPS3 VPS37B GPBP1 RPS4Y1 BAZ1A ST13 SUMO2 HSPA9 ERH DBI BLOC1S1 CYBA ATP5F1D ATP5MF RBX1 MT-ND6 NR4A2 CHD1 GSTP1 NFAT5 NKG7 FOSL2 CEMIP2 DRAP1 RPL37 SNRPE ATP5IF1 RPSA GUK1 RPLP1 RPS3A CENPE RPS21 NDUFC2 PFN1 H3-3A BCLAF1 NDUFA3 SEC61G OAZ1 NUDT1 TMSB4X RANBP1 S100A4 RACK1 GIMAP7 PFDN5 RPS4X S100A11 SNRPB RRP7A RPL24 COXFA4 RPL19 IFI27L2 MYL12B TRAPPC2L HCST SNRPF WNK1 LAMTOR1 LGALS1 POLR2L UQCRQ NDUFS8 FNBP1 RPS19 LSM5 TFRC NOL7 UQCC2 REL NT5C HAUS3 PSME2 B3GNT2 RPL13 ELOB PPIA COPE DNAJA1 MZT2B RPS28 SSR4 N4BP2 COX6C IQGAP1 TIPARP MT-CO2 SMC2 S100A6 CHCHD2 SETX RPL11 ATP6V1F SNRNP25 BRK1 SYNE2 LSM7 PPP1R10 NR4A3 RPL27 RPL38 RPS9 RBM39 RPL32 TSTD1 GSTO1 NDUFB11 FTH1 DAD1 RPS15 SIK3 SMG1 SARAF MT-CO1 ARPC1B SUB1 NACA CXCR4 MBNL1 RPS5 IFT25 RPS16 PSMA7 RLF AKIRIN1 NDUFA2 WSB1 ATP6V0E1 RAD21 DDX5 EIF3A NIPBL COMMD1 NDUFS5 RBBP6 IFRD1 RPS14 NEU1 RPS24 PTPRC KIF5B DUT ATP5MG RPL34 ELL2 SRP14 RPS25 SMARCA5 CHD2 EDF1 TMA7 ARHGDIB UTRN CLIC1 SPTBN1 UQCRB OST4 RPS23 CREM TSPYL2 KDM6B ATF4 COX6B1 ARPC3 KMT2E CEP350 ZNF331 ROMO1 RPS7 RPS8 TMEM258 COX5B EIF5 NDUFS6 RPL8 UQCRH USPL1 HSD17B10 DUSP4 YPEL5 YWHAZ POLR2A MRPL34 RPL29 MKI67 BCL11B GCC2 LAMTOR4 UQCR10 C12orf75 PSMB3 UBA52 SOD1 ATP5PF GNG5 HNRNPH1 DDX17 MRPL27 MRPL41 SMCHD1 FAU PRELID1 RPL28 MT-CO3 BTF3 NDUFB4 RBIS PTPRCAP AHI1 RPS2 MGST3 PHPT1 GAPDH COX7C RPL10 NDUFB3 EEF1D HECA RABAC1 NAA38 ATRX COPS9 RPS12 SMDT1 COX17 SMC1A MYL12A TPI1 TCP1 MRPS16 RUNX3 RPA3 ZC3HAV1 NEDD8 ATP5F1E DDX3X C19orf53 TSC22D3 FABP5 PIN1 GOLGB1 MT-ATP6 EEF1B2 NUDT8 NDUFB7 LDHB

Column: Table1.xls-Table_S8-Table_S8_Univariate_and_multivariate_Cox_regression_analyses_in_TCGA-ccRCC
Genes (11): RPS28 RPL38 RPL10 RPS8 RPL35 RPS15 RPS21 RPS5 RPS14 RPS19 RPS2

Column: Table1.xls-Table_S10-Unnamed_1
Genes (164): NOD2 GAL PLOD2 PDGFRA HLA-DRA TNFSF14 GBP2 IL4 PTPRM ACE2 PPY GNAI1 METTL3 CALR SLC22A4 ZBP1 GSDMB RBCK1 FGF23 ECHS1 NOP2 KCNJ15 DPYSL3 SCP2 CKS2 ANKZF1 TGFB1 ICAM1 GNRH1 SLC7A11 IDUA DGKZ HSP90AA1 SLC25A37 ITGAX CCL22 NSUN6 SLC3A1 RCN1 CXCL13 CASP4 GJB1 MCCD1 IFNE SLC5A1 LGALS2 ENTPD1 RRM2 SLC25A23 TRIM7 IFNG TRAPPC6A HLA-E IFNB1 TMEM174 FKBP10 HAO2 IFI16 CRP PPP1R1A ISG15 SETBP1 DLAT ZNF132 GJA5 TEK CD276 ASPA TNFRSF18 FMR1 CHEK2 TRIM58 NDST3 TRIM72 IGF2BP1 CXCL5 ISG20 STAP2 XCL1 KIF18A SLCO5A1 KIF20A ELAVL1 SELP ACADM TET2 SLC25A42 CSF2 TNFSF11 FBP1 TMEM132A DYSF YTHDC2 CLDN4 GZMA IL6 CEBPB PIK3CA DPP4 MMP9 HMOX1 TNIP1 CIB1 DGAT2 EDN1 VCAN ACAT1 RNASE2 NCOA4 METTL14 TMT1A HS6ST2 TIMP1 TLR4 IFNAR1 NSUN4 CDKN2A ACTB SERPINF1 PROX1 RGP1 AVP RARRES2 SLC5A6 HSBP1 MDK CERCAM SOCS3 CHST6 CD44 GRN LGALS9 TLR3 ALDH6A1 BID FOXP3 YTHDF2 HPGD TRIM65 NFKB1 CEACAM4 NPR3 IRF7 NTF4 FDX1 BIRC5 RBP7 PLAUR OLFM4 LY96 CASP3 TRIM4 CCR10 AUP1 TRAF2 SRC PTGER1 AGR2 PIK3R3 TRIM27 GNAS G0S2 AIM2 P4HA3

Column: Table1.xls-Table_S12-Table_S12_Top_150_most_significantly_upregulated_and_downregulated_genes_between_high-_and_low-risk_groups
Genes (145): SOX11 CLVS2 ZAN MEP1A CRP HS3ST2 SAA1 F2 LRIT2 TGFBI CHRNA1 NPTX2 TNFAIP6 HP B4GALNT1 TUBA3D ITIH1 ITGAD CHIT1 ACTL8 HHATL MCHR1 ENPP3 SCGB3A2 CES4A S100G UGT1A3 PTHLH KCNK9 CD70 RPTN HTRA4 APOB KCNN1 CP SPINK13 CDCA2 TF STC2 RTP2 ALOX15B TFR2 ADAMTS20 AHNAK2 SLC6A3 EPO FABP6 CHAT APOL5 IFNG ANGPTL4 MUC17 NXPH4 CD5L IGFN1 CNPY1 GSG1L2 BIRC7 MYH13 TERT PAEP IBSP FIBCD1 PLA2G4D RAB42 HILPDA HTR6 PTPRN SLC18A3 CDKN2A HSF4 KRT6A EGLN3 DMRT3 CFAP74 CXCL13 GRIK3 LCN1 IGLON5 CXCL5 SMIM43 LGALS12 PNCK SCARB1 LHX8 MUC12 SAA2-SAA4 NKAIN1 KISS1R ADAM18 DNAH11 SOX1 MYEOV PMCH FGG TMEM179 RTL1 PLPPR5 RUFY4 ADAMDEC1 SPAG4 TREM2 SDS OR2A4 MMP13 APOC1 SIGLEC8 CA9 CDH4 COXFA4L2 ZP1 GABRD KRT25 CCL18 SAA2 REG1B FDCSP TEX11 SERPINA12 LGI4 GOLGA6L2 TUBA3C TUBA3E IGFL2 SCGN TEX15 GUCA2B FABP7 PADI1 LOX AICDA LYZL1 IL20RB ATP8B3 TNNT1 OR10Q1 COL23A1 PGF TBX5 CYP2J2 CDHR1 NKX2-5 DOC2A OPN4 TNFRSF9

Column: Table1.xls-Table_S12-Unnamed_5
Genes (147): MT1G SIAH3 SLC7A13 ELF5 PTGER1 SLC13A2 ACOT12 FABP1 F11 PLPPR1 RALYL SLC60A1 CPNE6 SLC12A1 ALB DEFB132 HRG LY6L CASR FRG2C CYP2B6 SLC22A8 DPEP1 ASPNAT CST9 SCN7A HS6ST2 CCNP UNCX SEMG2 ENPP6 SCNN1G PIK3C2G MCCD1 TRPV6 SLC14A2 VGLL1 OLFM4 ALDOB ABCA4 MOGAT2 PROX1 MT1H LMX1B NTNG1 EGF AFM TMEM238L OVCH2 CLDN16 COL26A1 RASL11B ADAMTS19 XPNPEP2 CHP2 NPHS1 CRISP2 SH3GL3 LOC102723475 ACP3 GADL1 RANBP3L HPD GPC5 SLC5A7 DUSP9 COL4A6 GP2 CRYAA ASB15 KLK6 IRX1 SGCZ SERPINA5 ADGRF1 SLC34A1 RBP2 BRINP3 CA10 MRLN HCRTR2 KNG1 CALB1 SLC12A3 FXYD4 GGT6 ESRRB ADH1C FGF1 KLRG2 KCNJ1 NPHS2 SFRP1 SIM2 IYD FLRT1 EDDM3A KLK7 UPP2 KCNJ10 PSKH2 HMX2 TRPV5 GABRA2 TCF24 TNNT2 CLDN19 ERVMER34-1 TFAP2B TAFA4 SLC5A2 EHF DDN NOS1 UMOD NELL1 PROZ SLC36A2 HELT UGT2A1 FRG2B TPPP2 SPTBN2 SLC4A11 SEMG1 TYRP1 CLCNKA CALML3 IFNA14 RNF212B MUC15 NT5C1A CYP4F2 SOST TMEM52B TMEM207 SLC9A4 GAL3ST3 AQP2 HS3ST6 SLC13A3 PRR35 OLFM3 NRK IRX2 DIO1 ATP12A
